Paper: PMC12185336
Gene lists read by software from the paper's tables and supplementary files (Rummagene). Names were converted to human gene symbols, whatever the organism studied; row order is not kept.

Column: 41380_2025_Article_2901.nxml-Table_1-Gene_symbol
Genes (63): PICALM, SORL1, CSMD1, TREM2, CELF1, PTK2B, PDE7B, ARHGAP20, NKAIN2, INPP5D, SLC24A4, BCL3, AOX1, ADAMTS20, HECW1, UGT1A8, PPP1R37, SEC24B, BCAS3, CLU, TMCO4, NCS1, ECHDC3, AHNAK, ATXN7L1, CD2AP, PLCG2, FBXL7, APOE, RHBDF1, THSD4, ST18, CD33, SQSTM1, TSPAN13, SLC4A8, GAB2, RIN3, TGM6, FERMT2, MS4A4A, TREML2, TBXAS1, HDAC9, SCIMP, LUZP2, COBL, USP6NL, GTF2H3, STK32B, APOC1, DMXL1, CYCS, BIN1, SPON1, DLC1, HS3ST1, IQGAP2, PRRC2C, ZCWPW1, UGT1A10, CDON, MPZL1

Column: 41380_2025_2901_MOESM1_ESM.pdf-1-Unnamed_1
Genes (14): UGT1A8, TBXAS1, BCL3, TREM2, CELF1, AHNAK, INPP5D, AOX1, UGT1A10, STK32B, PDE7B, CLU, ARHGAP20, NKAIN2
